Source: Rummagene, which extracts columns of genes from supplementary tables. Genes are given as human symbols even where the study used another organism, and not in the table's order.

Genes (13): CDK4, CDK5, CDKL5, CSNK2A2, MAPK1, MAPK3, MAPK7, PAK1, PDPK1, PLK1, PRKAA1, PRKACA, WEE1
Column: v1.xml-Table_1-Human_Kinase

Paper: PMC3815481
